Paper: PMC5589580
Gene lists read by software from the paper's tables and supplementary files (Rummagene). Names were converted to human gene symbols, whatever the organism studied; row order is not kept.

Column: oncotarget-08-54285-s002.xlsx-sam_mes_vs_others_resM-Unnamed_0; oncotarget-08-54285-s003.xlsx-DEGinTCGA-deg
Caption: 0.01, we identified 89 genes significantly upregulated and 164 genes downregulated in mesenchymal GICs (**Supplementary Dataset 1**)
Genes (244): ABHD17B ADCY1 AGA AGAP2 ANKRD46 ANXA11 ANXA2 ANXA7 AOPEP AP3B2 APOBEC3C APOBEC3F APOBEC3G APOL6 ARFGAP3 ARHGDIG ARMC6 ARPC1B ASCL1 ATAT1 BAALC BHLHE41 BSN CA14 CAMKV CAMTA1 CARD8 CAV1 CBFA2T3 CBX5 CBX7 CCN1 CCN2 CCPG1 CD226 CDC34 CDH2 CHD7 CIAO3 CITED1 CLPP CORO1A CRB1 CREB3L2 CSNK1E CSPG5 CSRP1 CSTF3 CSTPP1 CTBS CTNND2 CUL3 CYB5R2 DAB2 DAXX DBN1 DCC DCTPP1 DCX DHX58 DLL3 DPF1 DUSP26 ELAVL4 ELOVL2 ERAP1 ESYT1 EYA2 FAH FGF13 FHL2 FHL5 FHOD1 FLRT2 FSD1 FZD3 GADD45G GATAD1 GBP1 GDAP1L1 GINS2 GNG12 GNG4 GOLM1 GPR162 GPR88 H1-0 H1-10 HERC6 HIP1R HIRIP3 HNRNPA0 HNRNPA3 HNRNPAB ICAM1 IFI16 IFT140 ILF2 ITGA2 ITPR3 JADE2 JPT1 JUND KCNC1 KCNJ4 KCNJ8 KCNQ2 KIF5C KLF5 KLHDC3 KLRG1 LDLRAP1 LGALS3BP LGALS8 LNPEP LRP10 LRRFIP1 LSM7 MAP1S MAP2K5 MAP6D1 MAPK8IP2 MAPKAPK5 MAPT MDFI MED16 MEF2A MFNG MIS18A MNX1 MPPED2 MR1 MYH6 MYH9 MYO16 NASP NCAN NEUROD1 NID1 NKAIN1 NNMT NOL4 NOVA2 NRXN2 NSMF NT5DC2 OPTN OSBPL10 P3H1 P3H2 P4HA2 P4HB PAF1 PAFAH1B3 PALM PCDH8 PCP4 PHF11 PLAAT3 PLEKHO1 PLOD3 PLS3 POLR2E POU3F3 POU6F1 PPARA PPIC PRG2 PRKCD PTOV1 PTPRO RAB27A RASGRP1 RFX3 RTN3 RTP4 RUNDC3A S100A6 SAFB SAMD9 SAP130 SARM1 SCPEP1 SEC24A SERPINB1 SETD5 SGF29 SGTA SHC3 SHCBP1L SLC10A3 SLC35E2B SLC38A3 SLC50A1 SLC67A1 SLC6A1 SLIT1 SMARCA4 SMTN SNCAIP SNN SNRNP70 SNRPA SNRPD1 SOX4 SPATA20 SPTBN2 SRSF7 STMN4 STYXL1 SUV39H2 SYP TAGLN3 TAPBP TCF3 TCF4 TEDC2 TEX15 TGFBR2 THBS1 TMBIM1 TMEM140 TNPO2 TRAIP TRIM34 TRIM37 TRIP11 TTYH1 UBE2N UNC13A UPP1 USP25 VASH1 VAX2 VCL VDAC3 WDCP WSCD1 YWHAE ZBTB17 ZNF253 ZNF682 ZNF799 ZNF85
